Paper: PMC11658802
Gene lists read by software from the paper's tables and supplementary files (Rummagene). Names were converted to human gene symbols, whatever the organism studied; row order is not kept.

Column: research.0550.f1.pdf-73-C1
Genes (12): BBS9 POLR3G TBL1XR1 CDK5RAP1 POLR3H NUCLEOLIN C6 C7 C12orf57 POLR3F CNOT11 C3

Column: research.0550.f1.pdf-74-N2
Genes (10): CDK5RAP1 POLR3H POLR3E C2 SUPT20H PLAC8 TBL1XR1 POLR3G C3 C12orf57

Column: research.0550.f1.pdf-74-C33
Genes (11): POLR3G CKLF SUPT20H C12orf57 C5 BBS9 CDK5RAP1 C9 TBL1XR1 POLR3E CD82

Column: research.0550.f1.pdf-74-C17
Genes (13): C5 BBS9 CNOT11 SUPT20H POLR3H TBL1XR1 POLR3F C2 C7 NUCLEOLIN CDK5RAP1 C6 C3

Column: research.0550.f1.pdf-84-C10
Genes (11): C6 C4A POLR3G C12orf57 C5 C2 TBL1XR1 C9 BBS9 CDK5RAP1 CD82

Column: research.0550.f1.pdf-84-C7
Genes (7): C9 C4A C5 C2 C6 C3 C7
